Paper: PMC6210504
Source: Rummagene, which extracts columns of genes from supplementary tables. Genes are given as human symbols even where the study used another organism, and not in the table's order.

Column: Data_Sheet_1.docx-2-Gene
Caption: two formats as (a) SNP rsID and (b) with four-field WHO nomenclature (Supplementary Table **S2**)  Click here for additional data file
Genes (9): CCR5 IL23R BTNL2 IL1A CCR2 SLC11A1 NOD2 ACE ANXA11
